Gene lists read by software from the paper's tables and supplementary files (Rummagene). Names were converted to human gene symbols, whatever the organism studied; row order is not kept.

Genes (8): APAF1 FADD FAS FASLG RIPK1 RIPK3 TNFRSF1A TRADD
Column: v1.xml-Table_1-Gene

Paper: PMC3205316
